Gene lists read by software from the paper's tables and supplementary files (Rummagene). Names were converted to human gene symbols, whatever the organism studied; row order is not kept.

Genes (14): IGF1, IGF1R, IGF2, IGF2BP2, IGF2BP3, IGF2R, IGFALS, IGFBP2, IGFBP3, IGFBP4, IGFBP5, IGFBP6, IGFBP7, IGFLR1
Column: grsb-7-2013-057.nxml--Gene
Caption: and IGFBPs induced by butyrate was evaluated by RNA-seq and verified by real-time PCR (**Table 1**)  Gene expression induced by butyrate showing deregulation among IGFs and IGFBPsIGF2IGF1RIGF2BP2IGF2BP3IGF2RIGFALSIGFBP2IGFBP3IGFBP4IGFBP5IGFBP6IGFBP7IGF1IGFLR1

Paper: PMC3623616
